Source: Rummagene, which extracts columns of genes from supplementary tables. Genes are given as human symbols even where the study used another organism, and not in the table's order.

Genes (24): FGF20, FGF17, FGF16, FGF18, FGF4, RPL19, FGF13, FGF23, FGF5, FGF9, FGF10, WNT7A, FGF6, FGF21, FGF3, FGF7, FGF11, FGF1, FGF19, FGF12, FGF8, FGF2, FGF22, FGF14
Column: NIHMS615501-supplement-1.doc-0-Primer
Caption: as described previously.47 A table of oligonucleotides used for each gene is presented in **Supplementary Table 1**

Paper: PMC4345161
